Gene lists read by software from the paper's tables and supplementary files (Rummagene). Names were converted to human gene symbols, whatever the organism studied; row order is not kept.

Genes (7): SPTB CELSR3 PRPF38A MIA2 WFS1 SETX SLC20A1
Column: CG-17-4.nxml--Unnamed_3
Caption: **1**  Heterozygous de novo and compound heterozygote variants detected by WES in a total of eight CE patientsPRPF38AMIA2c.5041C>T, p.Arg1681Trpc.281A>G, p.His94ArgSLC20A1SPTBWFS1CELSR3SETX

Paper: PMC4780475
